Paper: PMC4417399
Gene lists read by software from the paper's tables and supplementary files (Rummagene). Names were converted to human gene symbols, whatever the organism studied; row order is not kept.

Column: v1.xml-Table_3-mRNA
Genes (17): ZFP2, SNX22, GATC, CPNE5, VSTM2L, BCL6B, BAIAP3, OAS3, FKBP5, TMEM132B, IFI44L, CIDEC, SOX10, RASL10B, JUNB, SPON1, DPP3
